Paper: PMC6255879
Source: Rummagene, which extracts columns of genes from supplementary tables. Genes are given as human symbols even where the study used another organism, and not in the table's order.

Column: Table_1.DOCX-0-Target
Caption: triplicate. Gene specific expression was normalized to actin expression. Primers are listed in Table **S2**  Oligonucleotides used in RT-PCR analyses  Click here for additional data file
Genes (8): FCER2, CD14, CD44, CD93, CD4, CD8A, PTPRC, SELL
